Paper: PMC8369484
Source: Rummagene, which extracts columns of genes from supplementary tables. Genes are given as human symbols even where the study used another organism, and not in the table's order.

Column: fcell-09-711894.nxml--Primer_name
Caption: method where ΔCt = Ct(Target) – Ct(Reference). The sequences of primers were listed in **Table 1**  Primers used for RT-qPCRBMI1GAPDHGINS1HRASKLF4LIFSKP2SOX2
Genes (8): BMI1, GAPDH, GINS1, HRAS, KLF4, LIF, SKP2, SOX2

Column: Table_1.xlsx-Sheet_1-Supplementary_Table_1_30_significantly_up-regulated_genes_identified_by_GSE14520
Caption: group. Collectively from the three groups, 30 genes showed consistent up-regulation (Figure 1B and **Supplementary Table 1**)  Click here for additional data file
Genes (30): ACSL4, AFP, AKR1B10, ASPM, CAP2, CCL20, CCNB1, CD24, CDK1, CDKN3, CENPF, CKS2, GABBR1, GINS1, GPC3, KPNA2, LAPTM4B, NUSAP1, PCLAF, PEG10, PRC1, PTTG1, ROBO1, RRM2, S100P, SFN, SPINK1, SQLE, SULT1C2, TOP2A
